Paper: PMC10315803 (part 1 of 2)
Gene lists read by software from the paper's tables and supplementary files (Rummagene). Names were converted to human gene symbols, whatever the organism studied; row order is not kept.

Column: CAM4-12-13551-s003.xlsx-SuppmentaryTable3-Unnamed_11
Caption: Tables S2‐S8  Click here for additional data file
Genes (138): ASB16 MAP7 ECHDC3 ARHGEF4 PRICKLE2 MCF2L ELMO1 KAZALD1 ARL9 CD300A LGALS3 MAJIN TBX18 BANK1 CD86 GOLT1A KCNH2 AOX1 SP7 M1AP GALNT15 CDH19 ZNF875 SREBF1 JAKMIP2 GRIK1 KCNS1 GPR27 FXYD6 CDH20 ASPDH LTBP3 TLR1 TREM2 NBEA DNAJC15 CLEC14A CD40 CCDC172 CRISP2 KRT5 PKD1L2 LCLAT1 PCDHB10 PIWIL1 RSPO2 SLC11A1 ANGPT1 PITX2 DYNLT5 MITF SALL4 LRAT COX4I2 LTBP4 GRIK2 ZNF518B PIPOX SERPINA5 ENPP2 RGS22 PRSS50 SPEG DLGAP1 GABBR1 TCP11 FRMD4A PACSIN1 FSTL1 LDHD SPECC1 CASZ1 PPP2R2B ONECUT1 SIRAL2 CCDC185 GJB6 ARHGDIB LRRC4C STC1 FILIP1 BRD9 EYA1 TNXB EXOC8 ROBO4 CYP11A1 GAS7 KRTAP24-1 ASB10 TMEM232 ZNF418 TBX1 SEZ6L2 TPO CA3 TESPA1 PLA2G3 KBTBD12 FEV TMPRSS11B DNAH6 ASIC2 HAPLN1 SDK1 APBB2 KCNIP2 PCDHB14 DKK3 HIF3A COL26A1 CCDC81 EFS TTC6 SLC22A8 FNDC7 IFNGR2 RGS12 DCLRE1C LMF1 KCNK16 MYLK3 SFMBT2 PODNL1 CIART CACNA1I ACSS3 GPC6 JSRP1 PPP1R17 CCR2 PLA2G4D PCDHB1 SFRP2 MAP10 VCAM1 DAO MSH4

Column: CAM4-12-13551-s003.xlsx-SupplementaryTable4-Unnamed_11
Caption: Tables S2‐S8  Click here for additional data file
Genes (119): SVOP LSAMP MPST WNT5A ACSS1 NLGN2 TRIM58 GALNT9 S100P GPR150 RGS22 HOXD11 IFITM5 ANKMY1 GLI3 USP4 EVA1A CCN6 MYO15B CFAP144 GJB6 SGK1 CLVS2 HLA-DRA KCP SPON2 HLX LRRC27 GBP4 ERICH1 KCNIP2 IZUMO1 C1orf141 LIG4 GLB1L CA3 TRIM31 KRT7 PDXK UBE2E1 MTA3 BTBD19 GABBR1 LRRC4C GRM4 MTLN SLFN13 SIM2 PMEPA1 SLFN12 FAAP20 ABCA13 OLFML3 PHF11 STAT5A ZNF568 PROCA1 RPTOR FBXO47 PM20D1 EN1 COL26A1 GUCY1B1 GRIP1 MLC1 MEST SHOC1 EXOC3L1 ARHGAP20 PCDHB11 ZMIZ1 FOXK1 GLP2R WT1 CATSPERT CDO1 SYNDIG1 PDX1 HOXD12 PRSS50 ECT2L KCNQ1 ATP11A L1TD1 BCL11A NOSIP SPOCK2 ZSCAN1 SERTM1 FRRS1L AGAP1 RFX8 DLX5 SFMBT2 GAL3ST3 VAMP5 CSMD3 SLC43A3 CD38 PCDHB7 MSH4 SOCS3 DNAH6 KANK1 GPR26 SERPINA5 ADGRD2 PRAC2 SYCP1 CMTM3 SCG3 LCLAT1 ZFP57 NEIL1 MRPL11 CCDC81 VWA7 TMEM51 FURIN

Column: CAM4-12-13551-s003.xlsx-SupplementaryTable5-Unnamed_13
Caption: Tables S2‐S8  Click here for additional data file
Genes (1354): NPY1R NXPH4 FBLN1 PNPLA1 FBLN2 PM20D2 RUNX3 SIM2 LRRC2 RAB6B ZNF334 TNFRSF19 NPY NTNG2 PLCL1 MRC2 PAX2 SOX4 SLIT2 PRICKLE2 KANK4 NT5C1A COL9A3 NRXN1 BACH2 CCDC60 LRRN2 LBH SHC4 TRIM36 DMRTA2 SLITRK1 GAD2 SERP2 CH25H PARD6G CACNA2D2 ZNF703 MACF1 SPEF1 CLGN PDCD1 ITGA7 TMEM151A MXRA8 EMILIN2 PLEC SCN9A PRR5L CPLANE1 NR4A3 OR5V1 PABPN1L HMGCL GRAMD4 CDH22 BOC CCL24 ZFAT ZBTB16 HAPLN2 EPHB1 OLFM2 IMPG1 BCL2L10 KIF25 PCDH7 PAPPA H1-5 MEOX2 OSTM1 SLC6A20 CNNM4 LTK SYBU PRSS8 THEMIS2 EML6 TLDC2 PPM1N ISM1 CFAP65 SNAP91 NDRG4 HPS4 LRRC71 SLC6A6 BIN2 NR2F1 HVCN1 COMP PIK3R3 BTNL2 KCNAB3 COL18A1 ASIC2 MLXIPL GPR39 PLEKHF1 MAP6 ROBO3 ASPNAT TBX1 RFTN1 PRKCE MITF BEST4 HYCC1 OR2H1 ITGBL1 MAD1L1 TNNC2 GPR68 TMEM244 MCIDAS CDIP1 HCAR1 SUSD5 ELMOD1 SIX1 MUC5AC SLC10A4 NPR1 TTK KIF7 PITX1 SMO CECR2 SLCO4C1 MLC1 FAM171A2 NHSL3 LRRC34 GTF2IRD1 PAX5 BEGAIN PIEZO1 CAMKV PHF21B PDXK OSBPL9 HUNK UNC93A SEC14L4 GSTA4 ERN2 SLC39A4 NXN NCS1 ZNF682 CADM1 NINL SCNN1B BPIFA2 PARVG MDFIC SLAMF8 ANO3 PIK3CD CCDC184 ARC FOXI1 C7orf57 BMPER NPM2 NEK3 EFCAB10 NKX6-3 EPHB6 PDX1 CLMB APBB1 SHISA3 WT1 WSCD1 RASA3 MAP1LC3A THBD NGFR PHYHIPL CACNG4 UCP1 HS3ST2 MARK4 PRICKLE1 MAPRE1 KIF1A RRAD LINGO3 KCNK13 ENOX1 RDX LRCOL1 RGS17 CRB2 PLXDC1 EMX1 TCF15 HCRTR1 MTMR11 KCNS1 HMCN1 NTSR1 CSPG5 CLDN18 SULF1 NPAS1 SHANK1 RPP30 KCNAB2 ZBTB40 COL9A2 GADL1 KSR1 KRTAP5-9 ETNPPL SPOCK2 BRINP1 ABHD1 TBX21 KCNH2 GHSR OBSL1 PRR35 RNH1 FIP1L1 KIF17 GRIP2 HOXA2 NEUROG1 MEIOC KLF11 NKX2-3 PTPN7 MCMDC2 HTRA1 ATOH1 KIT C1orf115 SLC45A4 FFAR1 UMODL1 KRT7 RASL10B CFAP20DC FOXD2 NRXN2 ZNF790 PCOLCE2 ZIC2 RASL11B CPN1 ERMN EEPD1 ELAVL3 PCDH20 FERMT3 NKAIN3 PSTPIP2 COCH RAB31 CRABP1 SERHL2 IRX3 LRFN3 SLC22A8 ZFHX4 WNT3 NXPH2 WIPF3 SEZ6L2 PRDM8 KCNA1 SEMA3E FBXL16 DERL3 PCDHB15 CAMTA1 TGOLN2 ELN GP5 FRK TTC27 OBSCN STX1B ADRB2 GLP1R PIANP SEMA6D HAPLN1 KIF5A CPXM1 GPC5 GPR83 TSHZ2 FBLN5 LRRN4CL GCC1 LRP2 ATP2B4 P2RY1 LPL CD1D CNTN2 STUM RNLS ANKRD33 CHST1 GJB2 ELFN1 IFITM5 CACNG2 SUSD1 HS6ST3 RIMKLB DCHS2 PROK2 PRR15 NKAIN4 NOS3 HSPB8 ACAP3 CCDC80 TTBK1 NPW WNT10A ANPEP DGKZ CCDC8 ADAP2 HDAC4 LACTBL1 OXGR1 CNPY1 STARD13 DEFB123 ENPP2 HIF3A TCP11 MNS1 PPP1R42 EPHA3 RBM11 DLGAP3 LAYN IL32 CTNNA2 SPO11 GAS7 CST6 CADPS CAND2 FCRLB RNF180 GAMT DACT2 CYP26A1 FHOD3 DLX5 SETD1B ZNF365 LBX1 PARVB FOXE3 CYP1A1 ANK2 FAM20C NLRP6 ADAM23 TFB2M KCNC1 RCC2 KIF6 RBBP8NL WNT6 TRIM45 SEMA5B LMX1A MAPK4 ADA2 GJB6 HLA-DQA2 L3MBTL3 CAMK2B C1QL2 SELENOV RIPOR2 EDARADD KCNIP3 C1QTNF8 MERTK PTPRN2 GCSAML CPT1A SCN3B CD247 MT2A SYNDIG1 CLDN9 ABTB3 MTERF1 SERPING1 FGF20 GAL C1QTNF1 TSPAN4 NOTCH3 ANTXR1 NXPH1 PLXNC1 RASGEF1A STK33 AKAIN1 ARHGAP22 STAC2 DKK3 GPR150 SLC38A4 GAS2L1 COL6A1 NKX6-1 OGDHL ARHGAP23 CCNA1 PRDM14 SLC43A3 GPIHBP1 GRAMD1B ANKRD55 TTC9B FZD9 ADAM11 HIC1 PLPP4 MIB2 STMND1 PHACTR1 KCNMA1 CBLN1 EEF1A2 DIPK1C HRH1 PACSIN1 PROKR1 SCD5 CBLN4 TRIM29 BNIP3 HFM1 TEX29 GPX6 PON1 ANKK1 CD6 CTTNBP2 FGF22 LRRC32 TCEA2 DDC WIF1 HRH3 AIPL1 ALDH1L2 NACAD DYSF CYS1 KCNA7 MMP17 FCER2 FERMT2 F10 HOXD13 MSH4 VIPR2 GJC1 TTC29 SPTBN4 ATP12A NMUR1 POU3F2 POP7 TNRC6C ACKR3 PRMT6 COL19A1 PAX7 NFATC2 B4GALNT2 S1PR5 FMN2 CASKIN1 SLC1A3 MN1 CMTM3 MCF2L HAND1 WNT7A PITX3 CD38 CCDC170 TNNT1 SYT1 N4BP3 BIRC7 TAFA4 MYO15B HTR3A GREM2 SLC49A4 ELOVL5 INHBB DISP3 CR2 GAREM2 LONRF2 FOXB1 GDF6 RBPMS2 MSRB3 FGF8 SDR42E1 CRYBB1 KIF26B GOLGA3 CACNA2D3 GLI2 PTGER4 MGA RFX6 GRIA4 NMRK2 HSPB6 FAM110C SDK1 PCDH17 TLX2 TPO LTB NFATC1 HCN4 KLF17 KCNE4 SPAG17 PRKCZ GRID1 ANKRD11 ABCA7 SOSTDC1 FSTL5 ADAMTS3 ADCY5 C1orf52 RHOB BMP3 STC2 PLEKHD1 TBC1D10B TLX3 CDKN1B ISM2 IRS2 ZBBX LRIT1 EFNB3 GSE1 HTR6 GHR PLEKHA6 PARP15 MAP1B PITX2 ZMYND15 EN1 GLI3 COL1A1 LSP1 PXDN MFHAS1 TMEM132E SBK2 ICAM5 ADCY9 ABLIM2 GNG11 FABP1 CADM2 CWH43 PPP1R1A PRSS23 SCN1B ALDH7A1 RBM24 ST8SIA1 KCNH4 SEMA7A SHISA8 NMU SYNPO2 STMN3 CORO2B CBFA2T3 CHST8 ABCB1 HSPA12B PPFIA4 MCC UPP1 ABCC8 TIMP2 INSL3 POPDC3 AMZ1 SLC15A1 ST3GAL1 ATP2B2 KCNQ3 NOTUM CYP4F22 DENND1C RHCG PEBP4 NIBAN1 CACHD1 TRAPPC9 DENND2B RFX8 LTBP1 FAM120B LCE6A CELF2 ZNF385B TRAM1L1 COX19 FAM162B CXCL12 FEV CCDC3 FOXP2 CFAP221 ZNF350 FBXO47 TRIM58 CPNE5 GNAL GUCA2B MDGA1 HMX2 ZNF502 SLITRK3 TMEM150C FGF14 SLC7A10 WNT5A GUCA2A ADGRV1 NRG2 PTPRU CLDN4 WFIKKN2 RBP7 ITGAX SLC13A3 PDE10A H4C8 RAB32 MUC5B PDLIM3 CCL28 CDHR1 MEGF10 HCRT SLC17A8 BMP6 B4GALNT4 PROSER2 AP3B2 GALC GRIN2C STXBP5L TIAM2 KLF7 LTBP2 NR3C1 LRGUK ZFR2 ZNF264 VASH2 TTYH3 RGS7 CBX6 SSPN ABCC9 MYO5A DPYD THSD1 TOGARAM2 TBR1 NPPB LYPD8 TNFRSF1A CBX8 TMEM121 CHN2 ABTB2 MAP2 LMO2 FSTL4 CYP24A1 CPM C1orf87 CABCOCO1 SELENBP1 GAS2 AGRN CRHR2 RASGEF1C DYNC1I1 C2CD4C WNT9B ZNF583 MAP3K13 DOCK10 ACSS3 ZNF599 SLC6A3 AGAP1 LAMA3 RGS20 PRELID3B CYB5R2 GNG4 ABCB4 IL17RE OLIG3 ZSCAN23 CNR1 QPCT F13A1 NUDT17 DLL3 ZPBP MAFA FBXL2 ACOXL TWIST1 PLOD2 MYOD1 PTGER3 DSCAML1 MT3 ATP1B2 DNMT3A SCUBE3 MCOLN2 SAMD13 GAD1 MACROH2A2 CHRNB4 ADAM8 UVSSA RASGRP2 EVX2 KDM2B PCBP3 CSGALNACT1 RHBDL3 CYB5R1 C3orf62 SMOC1 ZNF879 SHANK2 CRACDL FAM110D NKD1 RSPH4A LRAT CYP27C1 SH3PXD2A LHX4 CHST11 FOXC1 OLFM3 IGDCC3 CACNA1C MAST4 TASOR LRP12 ADM2 KL C14orf132 HHIPL1 ITGB6 RPH3AL GSX1 ZNF501 LRRC14B ITGA2B RSPO1 TMEM59L ISOC2 NKD2 COL12A1 CD34 MED12L TMEM170B RBM20 SRRM3 VSX1 PLEKHH2 SRMS NPBWR1 PKD2L1 CHST15 GFI1 BPIFB1 PKHD1L1 LY6G5C GGT6 PTCHD4 ACSL5 DRGX POMC HTR7 LRRN4 SLC16A11 MSRA GPR149 SYN3 PANX2 PCOLCE LMTK3 AQP2 GCNT2 TOLLIP SLC35G2 KATNAL2 DHH ARHGAP45 DLX3 VANGL2 IGDCC4 CCDC63 LMNA DNAAF9 ADAMTS2 SLC34A2 LAPTM4B SLC38A7 STK3 RADIL RRAGD SCN4B JHY WNT9A RIT1 CNN1 ERICH5 PLAT BHLHE23 ITGA4 DPYSL5 KIAA1614 ABAT SCNN1G ST6GAL2 DNAJC6 SAMD14 TH STMN2 EREG MLXIP SGK2 SERPINE2 F2 EGFLAM MAN1C1 DNER RNF182 LPAR3 XYLT1 FREM2 IRF4 NWD2 ZFHX3 DSC3 DNAH9 ACSF3 EVA1A ADGRD1 NPBWR2 GPRC5B RBMS1 ST8SIA6 DRD2 SCG5 VWCE ZNF614 ELF5 SLC16A7 INPP5A PALM SUSD4 SLCO3A1 MYT1L HOXD10 VENTX HPDL LHX6 WNT2B EYA2 SRPRB CFAP91 SYT14 NES GPX3 CCNP NKAIN2 SYT7 GLT8D2 STON2 GABRG1 TAGLN3 CHP2 NEGR1 MME EML1 OCA2 TRIP10 GDAP1L1 ZNF423 RAB3IL1 RELN CNTFR SLC32A1 UCN3 LIMS2 SV2B AKR1E2 PRKG1 RAP1GAP2 PF4 ZNF665 ALX4 NAV1 MARK1 TUBB2B VSTM2L KLF1 SSBP3 MYOCD ESRRG IGF1R GRIN3B CFAP300 CORIN MYLK2 CPNE9 EFEMP2 GGACT KCNT1 PRRT4 C10orf90 HES7 CD14 NCOR2 CACNA1H PDGFC KCND2 KCNQ1 APOB PYGO2 COL22A1 SFXN5 TCF7L1 CYP2W1 CFAP46 ANKRD40CL ACP7 CDKL2 HLA-DPA1 NPR3 SQLE GSDME RARA SLC5A8 CELF5 LRFN2 AHRR MYO1G TMEM200B SRCIN1 RHBDD1 CIMAP3 VGLL2 DNAJC15 AASS PRKAR1B KCNB2 IL12RB2 MPP2 TTLL7 ZNF287 CEBPE SHISA4 KCNMB4 IRS1 TPST1 KNDC1 PLA2G3 CUX2 RING1 KLRG2 GFRA1 MEGF6 SLC17A7 SLC35D3 CABYR MYOM3 GUCY1A2 SLC12A4 DPYSL3 CREG2 FAM13C STX11 CD47 PPP4R4 ERC2 IGF2BP3 NECAB2 HNF4A DEGS2 HLF RYR1 PPP2R2C SECTM1 MIXL1 BICC1 SCUBE2 FGF19 PPP1R16B TRIM67 LAX1 INSM2 CRCT1 SLC30A2 RCL1 ZSCAN1 TAS1R3 PGBD5 NHLH2 EBF3 GRAMD2A DBX1 CCDC39 FAAP20 SRSF12 USP2 JUN ADGRA1 EPB41L3 HPCA RAB29 GFPT1 SLC30A3 SLC33A1 FAM184A ADCY8 SPDYC SALL4 CACNA1E TACR1 REEP1 FAM234B INTS2 CRIP2 RORA ZNF134 LINGO1 HOXD11 KISS1R PRDM16 OPCML CPEB1 SYT9 GRM4 SCN8A TNF MOCS1 SCGN TLL1 ROBO2 CA4 SYDE1 SLC38A10 TUBB4A YWHAG GPSM1 CACNB2 RNF157 EFHD1 GRIN2B ARL10 NOVA2 THSD7A ZNF155 C3 ZNF461 TSPAN16 CTSF RAB3C FEZ2 ARMC3 ELMO1 FUZ PTP4A3 DCN ST3GAL4 KIAA1217 TRPV3 PRDM2 MUC6 SLC38A3 IGFBP2 NELL2 GDF7 TGFBI NOG NTNG1 MISP FAM107B RASL12 NLRP1 KSR2 MELK TSC22D4 BAIAP3 KCNJ4 TEX30 PLXDC2 PTPN6 KIRREL1 LHX9 BRSK2 DLX4 SNX18 ADGRB1 COL21A1 GIPC2 BATF3 B4GALNT1 ST14 LRRK2 SCG3 LYPD1 DOK5 ITGA9 NLGN1 BAIAP2 FHL2 ATRNL1 AMPD3 RNF220 HSD17B12 LHX1 SPEG ACVRL1 CCDC42 VGLL3 NHLRC1 UBXN2A SLC30A10 MAPK8IP3 PROM1 H1-0 RAD21L1 CKM CACNA2D1 TMOD1 NCALD AIRE SGCB FBXO17 PCLO SLC6A2 GPRC5C CX3CL1 FBLN7 APCDD1 NRXN3 TNNT3 CYBRD1 SMCO4 BOLL FRMD4A NBEA PLTP TLCD3B APLP2 SLC19A3 GBX1 TRPC3 H2AJ CALD1 PRDM13 GALNT9 APOE RNF2 CDC25B SLMAP PEX5L RTN1 DPPA2 ZBTB46 ANKRD34A DUSP5 PRR18 KANK3 NTRK2 NPPC TRANK1 FAM124A R3HCC1L HRK BMPR1B MYEF2 RYR2 DENND5A ASPDH CMKLR1 ADAM32 KCNQ2 SYPL2 DEFB124 CCDC106 PRTG DKK2 CCDC136 MYLK RASSF5 GULP1 GALNT17 PLCH2 WNT1 TFAP4 PGR PPP1R18 NOTCH4 CHGB ETNK2 HAAO ZAR1 FRMD4B FOXK1 HENMT1 LOX KCNS3 COL7A1 ADAMTS8 PERM1 QRFPR BTN1A1 BCL2 SLC6A4 CDH23 CGREF1 A4GALT IQCE RGCC TRPC1 CLYBL DAB1 VGLL4 GARIN5B SP8 HTR1B MFSD2B SKI HEYL SNX31 PLCD1 JCAD SLC47A1 MYO15A INPP4B CAMK4 PPP1R14C GFRA3 CERS4 CLEC11A FAM20B NDST3 NOTO TXNRD1 KLF14 SLC35H1 B3GAT2 SLC5A5 ADAM19 ANKMY1 FST HLA-DOA MOV10L1 ASB16 C11orf97 LMOD1 LSAMP DPP6 NKX2-8 PDE9A WSCD2 L3MBTL4 KCNQ5 PHOSPHO1 CFAP74 CARMIL2 ESPNL MCAM CPE FGF12 SGIP1 PPP1R3G ZBTB18 JAK3 TET1 GGTA1 C1QTNF12 MAF DENND2C ACHE VARS1 TRIM9 RARB ARHGEF19 SRC AKT3 CRYGN DNAH14 POM121L2 PEAK3 LMTK1 KRT75 LZTS1 CSMD3 KCNK10 STK32C KCNJ8 COLGALT2 FAM180A TFAP2C KCNN2 ALPI ZDBF2 CRISPLD2 ARAP1

Column: CAM4-12-13551-s003.xlsx-SupplementaryTable5-Unnamed_35
Caption: Tables S2‐S8  Click here for additional data file
Genes (1712): ELMO1 COL22A1 SYT3 PTF1A VSX1 ZNF638 RFX8 SLC25A48 FERMT3 JAKMIP3 KCTD1 ZBTB46 INPP4B SF3B5 PHF11 SETBP1 FLT1 CALD1 CDT1 SLC38A4 XKR4 NBEA CPNE9 SLCO4C1 METTL24 CYP27C1 ZNF469 BBS10 SERPINE2 CACNA2D3 KCNJ4 GBX1 CDH23 MED12L LRRFIP1 ZNF804B RUNX1T1 HENMT1 RHBDL3 KCNB2 MTERF1 TMEM178B CCDC42 TNFRSF19 RDX ZNF155 FABP3 CFAP91 HMGCL ATG4C GSC2 CFAP221 AJAP1 SIX1 HAPLN2 DLL3 CCDC184 HGFAC PLXDC1 LCE3A IDUA KLHL29 CELF2 HOXD13 EFS EFEMP2 EPHB1 HMX3 DAB1 SYBU RRAGD TRIM29 SGK1 PPP1R9A PCBP3 TPST1 LAYN ZNF256 ZNF572 ESR1 TMEM132B HIC1 GPR83 OLFM3 NID1 RFX6 ATP11A FAM181B TRIM9 CERS4 DERL3 ST6GAL2 DPYSL5 IL12RB2 SLITRK5 FAM131B BCL3 PCGF3 TENM4 FJX1 STAT5A AGRN NRSN1 COCH INTS1 MGA SLC30A3 CD38 MCC AK5 OLFM2 SIGLEC15 FIP1L1 PLAAT1 TNFRSF1A KLF14 CAMK4 CSMD1 KCNQ5 CRTAC1 HOXD3 FOXK1 RRP15 RHBDD1 MTMR9 SHISA9 TSPAN9 ALPL SLC17A7 UTF1 COL12A1 ARL4D NRG3 IRAK3 SYT9 GADL1 HYDIN KIF19 ALX4 SLC37A2 ATP2B4 PLCL1 CHFR URAD NWD2 PAX7 BCAM LMO2 PRKG2 PF4 PFN3 LRAT MDFIC CACNG2 PTPRU NALF1 SCUBE3 PRR5 FNBP1 SLC22A17 PREX1 PLA2G3 EPHA3 RNF135 TMEM200B LRRC14B ADAMTS2 CIART JPH4 KLHL30 ATP2B2 STARD13 MAP2K6 ACTN2 GPR37 CTPS1 NR2E1 PCSK2 SPON2 PRIMA1 GRAMD2A NGFR RORA SH3PXD2A SACS PDE4C EMILIN3 CTNND2 FSTL5 SKOR1 SLC46A3 FBLN5 SDK1 ABCB4 ACSS1 EPHX4 CYP2W1 NDRG4 INSM1 RGS7 DENND2C MAEA PLEKHO1 KLF7 PCLO ESM1 MSH4 TACC1 ATOH1 SIM1 GPR88 IRS1 GOLGA3 ADAMTSL3 NHLRC1 TRANK1 XKR7 HES7 ZNF649 CDH4 GFI1 STK3 H4C8 KCNS3 SPOCK2 ACBD4 TMEM171 R3HCC1L COX4I2 TLCD5 VGLL4 DIPK1C CACNA1E SLC38A3 DLC1 NTSR2 RP1 CACHD1 MMEL1 GALNT14 ZNF530 HS3ST6 PPM1E S100A4 EYA2 GPR156 SLC5A8 LSAMP KCNQ1 PSD COL13A1 CCDC150 FGF20 H2AJ SHC4 LONRF2 MLNR GAD2 SRC NEUROG1 GAMT CRYGN SHOX2 SNCB KNDC1 MAPK8IP3 GNG11 FAM120B INF2 TEKT3 NAALAD2 KANK3 PDGFC GNB4 RSPO4 PCP4L1 LRRC2 COL5A1 CDH7 LMAN2 KL SCG3 SLCO2A1 CD177 RUNX3 NPPB ZNF423 ADGRV1 PRR35 RCC2 CFAP65 THBD RNF126 OPRD1 TBC1D30 CLEC2L DLX1 A4GALT GNAL NPBWR1 HMX2 CTTNBP2 GCSAML RASSF1 ETNPPL SOX1 DOCK2 PCDH8 BNIP3 ADGRL2 RNF150 ADGRA2 SBNO2 TRIM36 STMN2 SDR42E1 DLGAP1 TET1 MAGI2 ADGRB2 NTSR1 DAB2IP ZNF583 ITGA7 TMEM121 ASCL4 GLT1D1 NTF3 MSRB3 DLX5 ZNF682 CACNG6 PROSER2 DRAXIN ST14 PRDM13 RGCC MAP3K11 CALCR CATSPERT ABTB3 HAAO LRP5 NPAS3 ADGRL4 FOXL2NB GABBR2 PDE6B GLRA3 TEX30 PRKACA RYR1 ZNF134 C1QL1 HUNK BMP6 SPDYC ADGRD1 AMOTL1 PYGO1 ALKAL1 CCDC63 DCN GCC1 CSMD3 UNC5B PERM1 RAB31 VSTM2L RHCG DTX1 RAI1 CLDN5 THBS2 WNT6 PAX2 VPS35L ZNF365 TSLP KATNAL2 DLEC1 NTNG1 NAV1 RYR2 SUMF1 PPP1R16B KCNAB1 SP8 RASGEF1C ZKSCAN7 SRSF12 KCNE4 ZMYND15 ZNF396 MYT1L NKX6-2 ENPP5 HAND1 RBM11 MACROH2A2 AURKAIP1 SLC32A1 KCNK13 APC LMOD1 GABBR1 MYOD1 IGDCC3 OTP GAD1 ZNF665 PPFIA4 PROCA1 HSPB6 ITGA2B NHSL1 WNT9B CPE ZBTB18 SGCZ ETNK2 PAM MCTP1 TRIB2 TLX3 ZNF215 BICC1 NID2 PAX3 ALDH1L2 COXFA4L2 CBLN1 ADCYAP1R1 PPP2R2C SLFN12L PYGL ADCY9 TMEFF2 PDLIM3 CHRNB2 ROBO1 SPEF1 ESRRG CAND2 ZNF502 CACNA1C ITGA9 ZNF790 CYP7B1 CMTM3 RAET1G SLC6A1 TCF7L1 LOX NRXN1 OR11L1 DSCAML1 AGO2 STARD3NL CTNNA2 MSRA ENGASE ZAP70 RAB11FIP4 OSBPL6 SLC6A4 LYNX1 PKIG POM121L12 INSM2 DISP3 LIMD2 HS6ST3 RIMS1 PCDH17 FUZ CYP26B1 PLAGL1 TCF7 CA4 COL9A2 ZNF599 PDE4B PPFIA2 DSC3 PKP1 CHGB PCDH9 MCAM VANGL2 EGR2 NKX2-8 PXDN C1QTNF2 EVA1A ADAM32 GRIN3A NPR1 TBX21 FGF12 CX3CR1 FZD7 ADRB1 GFRA3 BOC PRKCZ DNAJC6 NSG1 TBR1 TFAP2B PRXL2A NKX6-3 POU3F2 ELOVL4 IL17C KCNJ8 DNALI1 CADM1 EPHA10 CEP41 CYP26A1 MSX1 HIF3A CIMAP3 TBX18 KCNN2 MCF2L STK33 TMEM59L IFITM5 LRFN2 GDF6 MAP1B NT5E CRISP2 CFAP46 MDGA1 PRR16 DNMT3A SFSWAP PCDHB7 EFNB3 GGT6 ELFN1 KLF17 THEMIS2 GJC1 FSTL1 NR3C1 PTN CCDC136 GLP1R CLGN NEGR1 KLRG2 PNMA8A NOVA2 ACTA1 BCL2 NLGN1 ZNF549 GNPDA2 CPAMD8 PROK2 GSX1 SENP7 PLXND1 LACTBL1 TMCC2 IGSF11 GJB2 NXPH2 TOR4A PIK3R6 MYOM3 CBFA2T3 NRCAM KCNH2 FOXB1 OR52B4 LDLRAD4 RASGRP2 DNAH9 CDKL2 CKB KLF12 MAP6 HOMER1 ZNF280B LHX2 MISP PRDM8 RAB3C TMEM163 MB21D2 GPR63 FYB2 SCG5 GPM6A NEK10 NRXN2 CNNM4 GJA3 TMEM170B APBB2 NPPC SLC35G2 PDE9A NKAIN3 DPYS PON1 DIP2C CTHRC1 RNF180 TCERG1L USP2 FAM117A FGFR3 C3orf62 PRICKLE1 LHX9 NADK ASAP3 GAREM2 NMUR1 FOXK2 PCDHB1 EPB41L3 CD47 TBX1 TUB LINGO3 DRD2 HRK ADAP2 ASPNAT PGR TIFAB ACKR3 KIF17 VWDE DLGAP4 AASS CSGALNACT1 DMRT3 PGBD1 GLT8D2 SLC16A3 KRT78 MNS1 LRCOL1 SLITRK3 ZNF426 ZNF354C VWCE RBM24 TFAP2C SLC47A1 SMO HCAR1 MINAR1 GUCY1A1 BHLHE23 OLFML2B MAST4 UCN3 CNPY1 ZNF843 TLL1 IL32 GREM2 TAFA5 DCC CD247 STMN3 LMTK3 CALCB GPR149 ZPBP TLX2 FBXO47 WNT16 CDK5R1 CACNG3 PLCD1 TXNRD1 GATA3 PLXDC2 MAP10 GAS2 CADPS NKAIN4 RAX NKX6-1 LRRC71 PPP1R3G CACNA2D4 ABHD1 SRRT FOXE3 MOXD1 CCDC88B RBM20 FAM20B NTRK2 SCN4B DUSP26 CTRB2 SFXN5 WDR17 ZBED8L DOK5 KCNH4 CD8A SYDE1 CCL24 IHO1 RIPPLY2 ARHGEF10 SCGB3A1 ADA2 PLPP4 VGLL3 MYLK CCDC81 STAC2 DCLK2 IRF4 PAMR1 SUSD5 THSD7A WIF1 KIF2B FAM13C NPTX1 ZFTA ATP5MC2 SOX8 KIRREL1 KCNB1 TGFB1I1 PPP1R14C CDH11 ASIC2 NOC4L FOXL1 SLC13A3 EPHA6 STX11 DLGAP2 PADI2 ZNF615 BCL6B NPAP1 OBSL1 LMO1 APCDD1 FBXW5 DAW1 CSF3R SPRED3 CDKN1C THBS1 GALNT9 HMGCLL1 OPLAH CD1D PRMT8 ANK1 MAP1LC3A STOX2 C1QL3 GSDME SLITRK1 HDAC4 GLRA1 FBXL7 FBLN1 RSPH4A ITGA4 SCAMP5 JHY LY6G5C TRPV3 NAT16 LRRC7 SCRT1 PLXNB2 SHISA6 ADAMTS3 AARD B3GAT2 RBFOX1 GPR12 MARK1 SIGIRR PCDH20 TEKT1 SIX2 DCHS2 CFAP20DC BTN1A1 PRDM14 UNC13A OSBP2 NTN4 EPHA7 INHBB HCK DPYSL3 WASF3 UCP1 TBC1D19 NRG2 TPD52L1 LRRC4C EMX1 ADAM19 DRC1 RBPMS2 RERG ZNF598 CACNG4 TBCEL MTCL2 PTGDR POM121L2 SST MCMDC2 C2CD4C PIK3R3 RNF182 SLC6A3 CACNA2D2 GPX3 TWIST1 LRGUK FOXI3 COL18A1 ADGRB1 MAD1L1 H1-0 MN1 AKAIN1 HRH3 ANKRD34B CUX2 ACTR3B MEOX2 UBLCP1 TNFRSF10C B4GALNT2 WIPF3 COL6A5 SPTBN1 PANX2 PCDHB5 LTB HES3 COL6A3 CYP27B1 DACT2 OLIG3 DIXDC1 SEMA5B ABCB1 PHF21B CHRNA3 SLC35F1 SSPN HS3ST2 FAM110B PRMT6 KCNAB3 FEV SPX HOPX SLC6A5 AP3B2 NOG ZNF471 BAIAP3 NINL ST8SIA2 MAJIN ATP1B2 CBX8 CXCR4 ERN2 RAP1GAP2 INSL3 CAMK1D MYOM2 SEMA7A MPPED1 SLC35D3 TSPAN2 GABRG2 HYLS1 EXOC3L1 IGF1R TUBB4A PLCB3 GPR68 L3MBTL4 TMEM181 BMPER ZFP64 CCNJL GALNT17 NPTX2 GRIN2C ATP12A PTGER1 DNAH7 TCEA2 RFTN1 PRKD1 BCL2L10 NTN1 VARS1 NMRK2 ITIH1 BCAS4 MAP2 TCF15 RGS6 HLF LGI2 GDAP1L1 HTR6 ABL1 WNT1 CRACDL PPP1R42 RNH1 ZSCAN12 VIPR2 LRRC32 CLSTN2 ZNF287 CGREF1 AKT3 MAN1C1 WNT7A DZIP1 L3MBTL3 TMEM151A TTYH3 ASCL2 ADM2 KCP ZNF595 ADRA2C CDHR1 BEGAIN WHRN SYNDIG1L FOXA2 LHX3 KCNK3 PIWIL1 ESR2 PARP15 CPNE5 RELN CYS1 CYTL1 TTPA EYA1 PCDH7 PTCHD4 ITGB6 LYPD1 AURKC PRDM5 RAB32 HRH2 KIT AKR1E2 DGKG NRN1 KCNK2 BACH2 FGF14 JAM2 TOX2 MFGE8 GHSR LHX4 ZNF879 DNAH10 FAM43A RIPOR2 XYLT1 PRRT4 ZNF350 GJD4 SYNE1 TFAP4 SNTG1 GUCY2D NOSIP LPL ZNF329 KCNJ6 CACNA1H KCNN3 SULT4A1 HS3ST3B1 CHST11 FERMT2 STC2 TAMALIN SOD3 PLXNC1 GFRA1 CNTN4 CAMK2B CCDC106 SPATA4 NEFH CTSF RAB3B PRDM11 PRDM16 ARHGAP10 MOGAT2 HECTD2 KCND2 FNDC4 KCNMB4 HSPB8 NOTCH1 GFPT2 GUCY1A2 GRIP1 ICAM5 NLRP1 CLYBL PRKG1 PID1 MOBP MGAT5B COL1A2 ADCY2 ADCY5 TAGLN3 SCTR ZBTB16 RPH3A ANKRD33B ZMAT4 PRF1 GLI2 RPP30 LMX1B VENTX ITGA11 KCNA2 KCNK9 SPEG MEIOC EIF5A2 GRM8 DMRT1 NXPH1 FLT3 PTPRN RASGEF1A PPP2R3A OCA2 ISM2 MPP2 IGFBP4 PLA2G7 DUSP5 PLOD2 SLC6A20 FSCN1 SGCB BMP3 NKD2 TRPC1 METRNL ZFR2 SLC16A7 OPCML PLSCR4 APBB1 HLA-DPA1 SV2B HS3ST4 PAH FRAS1 SLC16A9 LDAH S1PR5 PARD6G ANTXR1 CDC25B GALR3 PSTPIP2 F13A1 SEMA6D RBP7 WDR90 KCNF1 PRKAR2B DAZAP1 PPM1L THSD1 MCF2L2 PPM1N ARHGAP22 CHRM3 SLC27A6 MAPK4 KCNK10 FZD9 INSC ALOX12B PLXNA4 GNG4 TAFA4 CNTN5 ADGRA1 FBLN2 WNT3A PRDM2 PLK5 ANGEL2 ZFP69 VAT1L CRH NPAS1 CASD1 LRRC34 ST3GAL1 BLVRA PCDHB2 PTGER3 CYB5R1 MATK KSR2 TMPRSS12 ZNF518B CH25H TMEM45A PRSS16 CECR2 IRF2BPL FAM149A EDARADD ISM1 LRPAP1 KANK4 PALM KCNQ4 CABYR PPP4R4 ARK2C NPY1R EVL ZFPM1 NRXN3 DNAH14 SLC35H1 COL9A3 ADRA1B ANKRD45 DEUP1 GAPDHS NT5C1A RET MAF DNAJB6 EFHD1 ZNF501 CCL28 NXPE3 CHRNB4 KBTBD12 HDAC9 DNAAF11 C1QTNF12 DKK2 CLUH KCNMA1 ARL6 MRC2 RIMKLB GAS1 GPX7 PCDHB6 COMP CXCL12 MYO5A PRR18 IQCE ERICH5 IL18BP LRFN1 GRIK4 EMILIN2 SELENOV SORCS2 SLC15A1 RSPO1 NXN ADAM11 SLC6A2 SPTBN4 TGFBI DOCK10 GPR150 TENM3 PAPPA DOC2B GLI3 SMOC1 TGOLN2 CRABP1 GABRB3 RRAS2 SLC7A10 ZNF385B PLEKHH2 ZSCAN23 CFD GRM3 ACSS3 B3GAT1 FOXP2 MMP17 CFAP300 SYN2 HSPA13 RTN1 SNAP91 DMRTA2 FGFR1 TPBG ZEB2 NR4A3 SCNN1B DLX2 SPAG17 ABCC9 HHIPL1 PLCH2 BARHL2 REXO1 JAK3 RASA3 MACF1 CRCT1 EN1 MECOM GJB6 PHYHIPL SCNN1G SYT2 PLCXD3 SYCN P2RY1 CNR1 PAK5 VSX2 NOTO RGL3 PARK7 CRYBA2 KIAA1614 CPSF1 MSANTD4 SLCO3A1 GPC5 SLC30A10 PLTP PTP4A3 DCAF4L2 PLEKHD1 AGAP1 AP3B1 TAC1 ACAP3 MME COL19A1 SHISA3 CCDC3 FRMD6 NEUROD2 MTSS1 GDF7 LHX6 SYPL2 CYP1A1 CILP2 KIF1A SCN8A SEZ6L2 FIGN ETS1 ASTN2 LRP12 MFSD2B CCDC8 AOX1 CREM TRAM1L1 PDE8B TBCA TRIM17 EML6 GRIN2B CAMKV GPR19 VASH2 DGKQ NPM2 KLHL17 ATRNL1 ERBB4 DYNC1I1 RADIL KRABD3 ARSI VGF DKK3 TRPC3 PTBP1 ARMC3 SNTG2 GPRC5B CYBRD1 MYH10 GIPC3 HHEX PAIP2B SWAP70 ARHGEF16 CABCOCO1 SRRM4 GGACT LYPD5 RASL10B RASD1 APBB1IP PITX2 CHN1 SNX19 EEF1A2 SUSD1 SAMD14 ZNF875 DLX4 ANO5 FBLL1 ZDBF2 SERP2 CMKLR1 PHACTR1 GRID1 SMAD9 DEGS2 RASSF2 ADAMTS8 NXPH4 GNAI1 MYT1 MERTK UBXN2A SYT1 MT3 FGF8 ABR PAX5 ZNF521 RGS7BP ENPP2 DNAAF9 RIMKLA SYT13 SUSD4 AADAT CHST8 COL7A1 DHH EGR4 CADM3 ICAM2 NELL2 SLC34A2 CCDC170 KISS1R NHLH2 HECW2 TP73 ECHDC3 GABRD CRADD MEAK7 PPP1R3C SLC10A4 VCAN PROKR1 MYOCD HSPA12B ABCG1 GRK2 SLC16A11 GRIA4 STPG2 CRMP1 PTPN7 FGF19 GPR6 ABCC8 GALNT11 HCN4 FAM162B IGDCC4 LIG4 PTPRR SULF1 PTPRS CASKIN1 ZNF391 PAX1 ZNF853 PRR5L GRP CCDC149 TCIRG1 ADAM23 KIF6 ADAMTS1 ST3GAL4 CFTR ASTN1 GALNT18 CADM2 STMND1 SH3BP2 TMEM132C SCUBE2 ADRA1D ANKRD34A FLNC ERICH6B KCNQ3 GDF10 PELI2 DRD1 FFAR4 CD34 EMC4 FSTL4 TUBB2B NPR3 FREM2 CR2 PDZD2 SHISA8 BTBD17 CREB5 RASL12 RGS17 TMEM74 STX1B CBX6 SOX6 SCD5 FIGNL1 HACD1 TUSC3 DNER CAPN15 FBXL2 POMC MEGF11 PIEZO1 RMDN2 CHST1 OGDHL ZAR1 S1PR4 CCNA1 SYT14 SCN3B ATCAY DGKZ VSNL1 STK32B ZNF461 MYRIP PCOLCE2 HEYL RNF220 CRYBB1 MYO15B CORO2B CCKBR CPXM1 PHOSPHO1 FOXF2 RSPO3 SLC6A18 RASL10A ADARB2 ZNF432 FAM124A GHR SYN3 ADAMTS14 PLEC NCAN BRSK2 MAFA PEBP4 TRIM45 ZNF827 SYT7 CYP24A1 WNT2B NMNAT2 DYSF SKIDA1 ARL4C CDH18 COLGALT2 TRIM67 TACR1 HLA-DQB2 ITPRIPL1 RRAD ARL9 COL11A1 EBF3 MIXL1 SLC17A8 VAX2 C14orf132 SLC4A3 EDC3 ZNF234 FAM184A PITX3 KIAA1217 ROBO3 PLPPR4 TTC34 TMIE SLC36A4 HOXA2 TRIM54 GATA4 CACNB2 ZIC2 MFAP4 ITGAM PODN GRM2 L3MBTL1 EBF4 EFCAB10 CPLX2 CPM LTBP2 SPMAP1 OSTM1 HTR1B STON2 PTPRM ISL1 LBH QPCT MMP2 SCGN PRSS23 SLC30A2 RIMS2 VGLL2 KCNA1 CFAP161 SLMAP GRM4 MEGF10 ST8SIA1 PARM1 CWH43 ZFP69B AMPD3 ZNF704 SPG7 HPS4 PIK3CD TPO CBX4 CDH10 DTX3 DPP6 ADRB2 XKR6 ESRRB ERC2 IGF2BP3 SLC16A12 EREG TTC27 UNKL PDE10A BANK1 PCDHB15 C1QL2 CBLN4 PRKCB MYEF2 RASSF5 ZNF800 CCNP CDC42EP3 ELOVL5 POPDC3 FOXD1 DEPDC7 NSUN7 NKAIN2 FEZF1 EFR3A PEX5L LINGO1 ST8SIA4 SLC17A6 AQP2 STUM PITX1 LMX1A COL21A1 FBXO17 DNM3 DLX3 NPY DVL1 LIMS2 BRD2 PIANP PDGFD IMPACT DPF3 ALPK3 RNF152 SERTM1 FMN2 KCNA7 NTNG2 RXRG PRTG EEF2 GCNT2 EML1 KCNK12 FCRLB CRHR2 ONECUT1 RGMA GABRB1 RNLS NPAS4 CSPG5 NKX2-3 EIF2B5 PRND CST6 B4GALNT1 EVX2 FRZB USP47 CHST15 NEURL4 CLEC11A ARL10 FRMD4B RAB37 MFHAS1 CELSR3 SYT10 GSE1 RPL39L QRFPR HTR4 SMPD3 CD14 SLIT2 CORIN PEAK3 C1orf87 WNT3 SGIP1 CREG2 ZSCAN1 PACSIN1 ADCY8 SNX31 IRS2 CTIF SPO11 SLC7A2 WNT9A TASOR SYNDIG1
